Paper: PMC6525321 (part 5 of 8)
Gene lists read by software from the paper's tables and supplementary files (Rummagene). Names were converted to human gene symbols, whatever the organism studied; row order is not kept.

Column: mmc9.xlsx-BRCA-Gene_symbol
Caption: Bonferroni-corrected p < 0.05, |log2(fold change)| > 1, and log2(count per million) > 3) (**Table S8**)  Table S8. Differentially Expressed Genes across Eight TCGA Cancer Types, Related to Figure 7
Genes (1409): A2M, AASS, ABAT, ABCA12, ABCA5, ABCA6, ABCA8, ABCC5, ABCC9, ABHD2, ABHD3, ABHD6, ABI3BP, ABLIM1, ABLIM3, ACAA2, ACACB, ACADS, ACADVL, ACAN, ACKR1, ACO1, ACSL1, ACSM1, ACSS3, ACTA1, ACTA2, ACTG2, ACTN2, ACVRL1, ADAM12, ADAM19, ADAM8, ADAMDEC1, ADAMTS1, ADAMTS12, ADAMTS5, ADAMTSL2, ADAMTSL4, ADAR, ADCY1, ADD3, ADGRA2, ADGRB2, ADGRF5, ADGRL4, ADH1B, ADIPOQ, ADM, ADM2, ADRA2A, AEBP1, AFF3, AGPAT2, AGR2, AGT, AHNAK, AK5, AKAP12, AKAP5, AKR1C1, AKR1C2, AKR1C3, AKR7A3, ALDH18A1, ALDH1A1, ALDH1A3, ALDH1L1, ALDH2, ALDH4A1, ALDOC, ALOX15B, ALPK3, ALPL, ALS2CL, AMMECR1, AMOTL2, ANGPT1, ANGPTL2, ANGPTL4, ANK2, ANKS1B, ANXA1, ANXA3, ANXA9, AOC3, AOX1, AP1M2, APBA1, APBB1IP, APLP1, APOBEC3B, APOD, APOLD1, AQP1, ARAP3, ARFGEF1, ARHGAP10, ARHGAP11A, ARHGAP24, ARHGAP32, ARHGEF15, ARHGEF40, ARHGEF6, ARID5A, ARID5B, ARL4A, ARMC9, ARNT2, ASF1B, ASPM, ASPN, ASS1, ATAD2, ATAD5, ATF3, ATP1A2, ATP2A1, ATP2A3, ATP2C2, ATP7B, ATP8B1, ATRNL1, AURKA, AURKB, AVPI1, BAMBI, BARD1, BARX2, BASP1, BBOX1, BCAS4, BCHE, BCL6, BCL9, BEX1, BGN, BICDL1, BIK, BIN1, BIRC5, BLM, BMAL2, BMP8A, BMPR1B, BRCA1, BRCA2, BRIP1, BUB1, BUB1B, C1QTNF1, C1R, C1orf115, C2CD2, C3, C3orf52, C7, CA12, CA3, CAB39L, CACNA1D, CACNA1H, CACNA2D2, CACNB3, CACNG4, CALCOCO1, CAMK1, CANT1, CAPN9, CAT, CAV1, CAV2, CAVIN1, CAVIN2, CBS, CBX2, CBX4, CBX7, CBX8, CCDC69, CCDC82, CCL18, CCL2, CCL21, CCN1, CCN4, CCN5, CCNA2, CCNB1, CCNB2, CCND1, CCNE1, CCNE2, CCNF, CCNO, CCNP, CCR5, CCR7, CD177, CD200, CD24, CD248, CD34, CD36, CD5, CDC14B, CDC20, CDC25A, CDC42EP2, CDC45, CDC6, CDC7, CDCA3, CDCA8, CDCP1, CDH11, CDH13, CDH2, CDH5, CDK1, CDK12, CDKN1C, CDKN2A, CDKN2C, CDKN3, CDO1, CDS1, CDT1, CEACAM5, CEACAM6, CEBPA, CEBPD, CELF2, CELSR1, CELSR3, CENPE, CENPF, CENPM, CENPN, CENPO, CEP112, CEP55, CEP68, CEP97, CERS2, CERS6, CFB, CFD, CFH, CFI, CHAD, CHAF1B, CHEK1, CHGA, CHGB, CHL1, CHML, CHRD, CHRDL1, CHST1, CHST11, CHST3, CIDEC, CKAP2, CKM, CKS2, CLCN2, CLDN11, CLDN5, CLEC7A, CLGN, CLIC2, CLIC5, CLIP4, CLSPN, CLTC, CNN1, CNTFR, CNTNAP2, COL10A1, COL11A1, COL11A2, COL14A1, COL17A1, COL1A1, COL1A2, COL3A1, COL4A6, COL5A1, COL5A2, COL6A3, COL8A1, COL9A3, COMP, COPZ2, COQ8A, CORO2A, COX6C, COX7A1, CPLX2, CPM, CPNE7, CRABP2, CREB3L1, CRIM1, CRIP1, CRTAP, CRY2, CRYAB, CSRP1, CST1, CTIF, CTNND2, CUTC, CX3CL1, CXCL10, CXCL11, CXCL12, CXCL13, CXCL9, CXCR4, CYB561, CYB5R3, CYFIP2, CYP26B1, CYRIA, DAAM2, DAPK2, DARS2, DBF4, DBNDD1, DCAF10, DCAF13, DCN, DCPH1, DDR2, DDX60, DENND1B, DEPDC1, DEPP1, DES, DHRS3, DHTKD1, DIAPH3, DIPK2B, DIXDC1, DKK3, DLC1, DLGAP5, DMBT1, DMD, DNA2, DNAAF11, DNAJA4, DNAJB4, DNAJC1, DNAJC12, DNAJC22, DNMT1, DNMT3B, DONSON, DOP1B, DPP3, DPP4, DPT, DPYSL2, DSCC1, DSN1, DST, DTL, DUSP1, DUSP2, DUSP6, E2F1, E2F2, E2F3, E2F5, ECE2, ECEL1, ECHDC1, ECHDC3, ECM1, ECM2, ECT2, EDEM3, EDIL3, EDN1, EDNRB, EEF1A2, EEIG1, EFEMP1, EFNA3, EFNB1, EFNB3, EFR3B, EGF, EGFL6, EGFL7, EGLN3, EGR1, EGR2, EGR3, EHBP1, EHD2, EIF2AK2, ELOVL2, EMCN, EMILIN2, EMP1, ENAH, ENC1, ENO2, ENO3, ENPP2, ENTPD7, ENTREP1, EPAS1, EPB41L2, EPCAM, EPHA2, EPHB2, EPHB6, EPN3, EPPK1, ERBB2, ERBB3, ERG, ERMP1, ERO1A, ESM1, ESPL1, ESR1, ESRP1, ETFB, ETNK2, ETS2, EVL, EVPL, EXO1, EXOC2, EZH1, EZH2, EZR, F12, F2R, F2RL2, F3, F8, FABP4, FADS2, FADS3, FAIM2, FAM107A, FAM13A, FAM234B, FANCA, FANCI, FAP, FAT2, FAT4, FBLN1, FBLN2, FBLN5, FBN2, FBXL6, FBXO17, FBXO2, FBXO31, FBXO41, FBXO5, FCMR, FEN1, FERMT2, FES, FGA, FGB, FGD6, FGF1, FGF2, FGF7, FGFR3, FGFR4, FGG, FHL1, FHOD3, FIRRM, FKBP4, FLI1, FLNC, FLT4, FMO2, FMOD, FN1, FNDC4, FOLR1, FOLR2, FOS, FOSB, FOXA1, FOXM1, FOXN3, FOXO1, FOXO4, FPR3, FRK, FSTL1, FUT2, FUT8, FXYD6, FZD4, FZD7, G0S2, GABARAPL1, GALE, GALNT6, GALNT7, GAS1, GATA3, GBE1, GDAP1, GDF15, GDPD5, GFRA1, GFUS, GGCT, GGH, GHR, GIMAP6, GINS1, GINS2, GINS4, GJA1, GJA4, GNAI1, GNG11, GNG4, GNG7, GOLM1, GPATCH2, GPC3, GPC4, GPD1, GPM6B, GPR68, GPRASP1, GPRC5A, GPRC5B, GPSM2, GPX3, GRAMD2B, GRB14, GRB7, GREB1, GREB1L, GREM1, GRK3, GRK5, GRM4, GSN, GSTCD, GSTM2, GSTM5, GTSE1, GYG2, GYPC, GZMK, H1-2, H2AC25, H2AC6, H2AX, H2AZ1, H2BC12, H2BC21, H2BC5, HABP4, HADH, HBB, HBEGF, HDC, HELLS, HEY2, HGD, HJURP, HLF, HMGA1, HMGB3, HMGCS2, HMMR, HOOK1, HOXA10, HOXB2, HOXC10, HPGD, HPN, HSD17B11, HSD17B7, HSPA12A, HSPB6, HSPB7, ICAM2, ID1, ID4, IDO1, IFI27, IFI44L, IFI6, IFIH1, IFIT1, IFIT2, IFIT3, IGF1, IGF1R, IGFBP6, IGSF3, IL11RA, IL18, IL2RB, IL33, INAVA, INHBA, INHBB, INKA2, INPP1, INTS7, IRF7, IRS2, ISG15, ITGA4, ITGA7, ITGB1BP1, ITIH5, ITM2A, ITSN1, JAG2, JAM2, JAM3, JCHAIN, JPH2, JPT1, JUN, JUNB, JUND, KANK1, KANK2, KANK3, KAT2B, KCNC4, KCNE4, KCNF1, KCNIP2, KCNJ2, KCNJ3, KCNJ8, KCNK1, KCNK15, KCNMB1, KCNQ3, KCNS3, KCTD12, KDELR3, KDM4B, KDM5B, KIF11, KIF14, KIF15, KIF18A, KIF1A, KIF20A, KIF20B, KIF22, KIF23, KIF24, KIF26B, KIF2C, KIF4A, KIF5C, KIFC1, KIT, KITLG, KLF10, KLF11, KLF2, KLF4, KLF6, KLF9, KLHL21, KMO, KNL1, KNTC1, KPNA2, KRT14, KRT15, KRT16, KRT18, KRT19, KRT5, KRT6A, KRT8, KRT81, LAGE3, LAMA2, LAMA3, LAMA4, LAMB3, LAMC2, LAMP3, LAMP5, LAPTM4B, LARP6, LDB2, LDHB, LEF1, LEPR, LGALS3, LHFPL6, LHX6, LIFR, LIG3, LIMS2, LIPE, LLGL2, LMNB1, LMNB2, LMO2, LMO3, LMOD1, LOXL1, LPCAT1, LPL, LRBA, LRP1, LRP1B, LRP8, LRRC15, LRRC59, LRRN2, LSR, LTB, LTBP4, LYPLA1, LYVE1, LYZ, MAB21L4, MAD2L1, MAF, MAFF, MAGED2, MAOA, MAP3K20, MAP7D3, MAPK10, MAPK13, MAPK8IP2, MARCKSL1, MARCO, MATCAP2, MATN3, MAZ, MB, MBOAT2, MBOAT7, MCAM, MCM10, MCM2, MCM4, ME1, ME3, MED1, MEF2C, MEIS2, MELK, MEOX1, MEOX2, MEST, METRN, MFAP2, MFAP4, MFAP5, MFGE8, MFNG, MGAT3, MGAT4A, MGLL, MICAL2, MICB, MID1, MKI67, MLLT11, MLPH, MMD, MME, MMP1, MMP11, MMP13, MMP14, MMP16, MMP19, MMP3, MMP9, MMRN1, MMRN2, MOB3B, MOCS1, MOXD1, MPHOSPH9, MRAS, MRPL13, MRPS30, MS4A1, MS4A4A, MSLN, MSMB, MSR1, MSRA, MST1R, MT1E, MT1X, MTARC1, MTFR1, MTHFD2, MUC1, MUC5B, MX1, MXRA5, MXRA7, MYB, MYBL1, MYBL2, MYBPC1, MYC, MYCT1, MYEF2, MYH11, MYL9, MYLK, MYO19, MYO6, MYOM1, MYOM2, N4BP2L1, N4BP3, NAT1, NAV2, NCALD, NCAM2, NCAPG, NCAPG2, NCAPH, NDC80, NDE1, NDN, NDRG2, NEB, NECAB3, NECTIN2, NEDD9, NEFH, NEK2, NELL2, NES, NFE2L3, NFIB, NGFR, NHERF1, NKX3-1, NLRP1, NLRP2, NME1, NMT2, NOD2, NOTCH4, NPR1, NPR2, NPR3, NPY1R, NR1H3, NR3C1, NR3C2, NR4A1, NR4A3, NRCAM, NREP, NRIP3, NRN1, NSD2, NSF, NT5E, NTRK2, NTS, NUP155, NUP210, NUSAP1, NVL, OAS1, OAS2, OAS3, OASL, OBSCN, OCLN, OGN, OLFML1, OLFML2A, OLFML2B, OLR1, ORM1, OSGIN1, OVOL1, OXTR, P3H2, P3H4, P4HA1, PACC1, PAFAH1B3, PAK1, PALM, PALMD, PAMR1, PAQR4, PAQR5, PARD6B, PARP1, PARVA, PASK, PBK, PBX1, PC, PCDH17, PCLAF, PCNA, PCOLCE2, PCSK1, PCSK6, PCSK7, PDE1B, PDE2A, PDE3B, PDE8B, PDE9A, PDGFA, PDGFD, PDGFRA, PDGFRL, PDK4, PDLIM3, PDLIM4, PDXDC1, PDZD2, PECAM1, PECR, PEG10, PELI2, PEMT, PER1, PFKFB3, PFKFB4, PGAP3, PGAP6, PGBD5, PGM1, PGM5, PGR, PHLDA3, PHLDB1, PID1, PIERCE1, PIEZO2, PIGR, PIK3R1, PITX1, PKD2, PKIA, PKMYT1, PKP1, PLA2G2A, PLA2G4A, PLA2R1, PLAAT3, PLAGL1, PLAU, PLAUR, PLCH2, PLEK2, PLEKHA4, PLEKHF2, PLEKHG6, PLIN1, PLK1, PLK4, PLLP, PLPP1, PLPP3, PLS1, PLSCR4, PLTP, PLXNA3, PLXNC1, PMAIP1, PNMT, PNPLA2, PODXL2, POGK, POLQ, POLR3K, POP1, POSTN, POU6F1, PPARA, PPARG, PPAT, PPL, PPM1F, PPM1H, PPP1R12B, PPP1R15A, PPP1R16B, PPP1R1A, PPP2R1B, PRC1, PRELP, PRG4, PRKAR2B, PRKD1, PRKDC, PRLR, PRNP, PROCR, PROS1, PRR11, PRR15L, PRR5, PRSS23, PRSS8, PRX, PSCA, PSD3, PSMD3, PSPH, PSRC1, PTCH1, PTGDS, PTGER3, PTGER4, PTGIS, PTGS2, PTN, PTPN1, PTPN14, PTPN21, PTPN7, PTPRB, PTPRD, PTPRM, PTPRN2, PTPRT, PTTG1, PXDC1, PYCARD, PYCR1, PYCR3, PYGL, PYGM, QPCT, RAB11FIP1, RAB11FIP4, RAB25, RAB26, RAB31, RAB3D, RAB6B, RABIF, RACGAP1, RAD21, RAD51, RAD51AP1, RAD54B, RAD54L, RALGPS2, RAMP1, RAMP2, RAP2C, RAPGEF3, RAPGEFL1, RARA, RARRES2, RASA3, RASGRP1, RASIP1, RASL11B, RASL12, RBL1, RBMS3, RBP4, RBPMS, RCAN1, RECK, RECQL4, REEP1, REL, REPS2, RET, RETSAT, RFX2, RGL1, RGS2, RGS4, RHOH, RHOQ, RIGI, RIMS3, RIPK4, RMI1, RNASE1, RNASE4, RNASEH2A, RND1, RND3, RNF125, RNF39, ROBO4, ROGDI, RPL34, RRAGD, RRAS, RRM2, RSAD2, RUNX1T1, RUNX2, RUSC1, RYR1, S100A14, S100A4, S100A8, S100A9, S100B, S1PR1, SACK1E, SAMD4A, SAMD9, SCARF1, SCD, SCG2, SCIN, SCUBE2, SDC1, SDS, SEC24D, SELE, SELENOP, SELL, SELP, SEMA3G, SEMA6A, SEMA6C, SEMA6D, SEMA7A, SEPHS2, SEPTIN4, SERPINA3, SERPINE1, SERPINF1, SERPING1, SEZ6L, SEZ6L2, SFRP1, SFXN1, SGCE, SGK1, SHCBP1, SHMT1, SHROOM2, SHTN1, SIAH2, SIDT1, SIK2, SIM2, SIPA1L3, SIRPA, SIX1, SIX2, SKA1, SKAP1, SKIL, SLAMF8, SLC12A4, SLC12A8, SLC16A3, SLC16A6, SLC17A9, SLC19A2, SLC1A1, SLC1A2, SLC1A3, SLC1A4, SLC20A1, SLC25A22, SLC25A4, SLC27A2, SLC2A1, SLC2A10, SLC35A2, SLC35F2, SLC37A1, SLC38A1, SLC39A4, SLC39A6, SLC44A4, SLC4A8, SLC50A1, SLC6A9, SLC7A11, SLC7A2, SLC7A5, SLC7A8, SLIT3, SMC4, SMYD3, SNCG, SNPH, SNTA1, SOCS2, SOCS3, SOD3, SORBS1, SORD, SOSTDC1, SOX11, SOX12, SOX18, SPAG1, SPAG5, SPARCL1, SPDEF, SPEG, SPIB, SPINT2, SPP1, SPRY1, SPRY2, SPTBN1, SQLE, SRPK1, SRPX, SSPN, SSTR2, SSX2IP, ST3GAL1, STAT1, STAT5A, STAT5B, STC1, STIL, STK26, STMN1, STON1, STX11, STX1A, STXBP1, SULF1, SUSD4, SVEP1, SYCP2, SYNDIG1, SYNE3, SYNM, SYNPO, SYP, SYT1, SYT13, SYT17, SYTL2, TACC1, TACC3, TAF2, TAGLN, TANC2, TAP1, TASOR2, TBC1D30, TBC1D9, TCF7L1, TCN2, TDRKH, TEF, TEK, TESMIN, TET3, TF, TFEC, TFF1, TFF3, TFPI, TFRC, TGFB1I1, TGFBR2, TGFBR3, THBD, THBS2, THRB, TIE1, TIMELESS, TIMM17A, TIMP4, TINAGL1, TJP3, TK1, TK2, TLE4, TLN2, TLR4, TM7SF2, TMBIM1, TMC5, TMEM132A, TMEM158, TMEM45A, TMEM47, TMEM97, TMPRSS2, TMPRSS3, TMPRSS4, TMT1A, TNFSF4, TNNI1, TNNT1, TNS1, TNS2, TNS4, TNXB, TOM1L1, TONSL, TOP2A, TP63, TPD52, TPM2, TPPP, TPPP3, TPX2, TRIB3, TRIM29, TRIM36, TRIM58, TRIP13, TROAP, TRPS1, TSHZ2, TSPAN1, TSPAN13, TSPAN4, TSPAN7, TTC28, TTC39A, TTK, TTLL12, TTN, TUBB2B, TUBB3, TUBB6, TUFT1, TWIST1, TXNIP, TYMP, TYMS, TYRO3, UBE2C, UBE2S, UGCG, UGDH, UGP2, UNC5B, USP18, VAMP5, VANGL1, VAV3, VCAN, VEGFB, VGLL3, VIM, VLDLR, VSIG4, VSTM4, VWF, WASF3, WDHD1, WDR62, WDR76, WIF1, WLS, WNT11, WNT7B, XBP1, ZCCHC24, ZEB2, ZFP36, ZFP36L2, ZMYND10, ZNF217, ZNF219, ZNF239, ZNF281, ZNF467, ZNF552, ZNF587, ZNF587B, ZNF623, ZNF675, ZNF91, ZNF93, ZWILCH, ZWINT

Column: mmc9.xlsx-COAD-Gene_symbol
Caption: Bonferroni-corrected p < 0.05, |log2(fold change)| > 1, and log2(count per million) > 3) (**Table S8**)  Table S8. Differentially Expressed Genes across Eight TCGA Cancer Types, Related to Figure 7
Genes (1492): A2M, ABCA5, ABCB1, ABCC1, ABCE1, ABCG2, ABHD3, ABHD5, ABI3BP, ACAA1, ACAA2, ACACB, ACADM, ACADS, ACAN, ACAT1, ACE, ACKR1, ACO2, ACOT11, ACOX1, ACSF2, ACSL4, ACSL6, ACTA2, ACTG2, ACTR3B, ACVRL1, ADA2, ADAM12, ADAM28, ADAM8, ADAMDEC1, ADAMTS1, ADAMTS12, ADAMTS2, ADAMTSL2, ADAMTSL4, ADCY9, ADGRG1, ADH1B, ADRA2A, ADTRP, AEN, AGFG2, AGT, AHCY, AHCYL2, AHNAK, AKAP12, AKR1B10, AKR1C2, AKR1C3, ALCAM, ALDH4A1, ALDOB, ALPK3, AMMECR1, AMN, AMT, ANGPT2, ANK2, ANK3, ANO1, ANO10, ANOS1, ANPEP, ANXA3, AOC3, AP3M2, APBB1, APOA1, APOB, APOBEC3B, APOBR, APOC1, APOLD1, APPL2, AQP1, AQP9, AREG, ARHGAP11A, ARHGAP44, ARHGEF18, ARHGEF38, ARHGEF6, ARID3A, ARRB1, ARSA, ASAP3, ASB9, ASCL2, ASNS, ASPHD1, ASPM, ATAD2, ATAD5, ATAT1, ATP11A, ATP2A3, ATP2B4, ATP6V0D1, ATP8A1, ATP8B1, ATR, AURKA, AURKB, AVPI1, AZGP1, B2M, B3GALT4, B9D1, BACE2, BAD, BAMBI, BARX2, BCAR3, BCL2, BDH1, BDKRB2, BEX4, BGN, BHLHE40, BIRC5, BLM, BMAL2, BMERB1, BMP2, BMP4, BMP7, BNC2, BOP1, BORA, BRCA1, BRCA2, BRIP1, BRIX1, BSG, BTBD3, BTD, BUB1, BUB1B, BYSL, C1QA, C1QB, C1orf115, C2, C2CD2L, C2orf72, C7, CA12, CA2, CA4, CACNA1D, CACNA1H, CAD, CADPS, CALD1, CAMK2N1, CAPN2, CAPN5, CAPN9, CASD1, CASP7, CAV1, CAVIN1, CAVIN2, CBFB, CBX2, CBX3, CBX4, CBX6, CBX7, CBX8, CCDC68, CCDC69, CCDC85B, CCDC86, CCL18, CCL20, CCL21, CCL5, CCN4, CCNA2, CCNB1, CCNB1IP1, CCNB2, CCND1, CCNE1, CCNJ, CCNJL, CCNO, CCT2, CCT6A, CD14, CD163, CD177, CD209, CD36, CD37, CD3E, CD44, CD46, CD48, CD52, CD55, CD7, CD79A, CD8A, CDA, CDC14A, CDC25A, CDC25B, CDC45, CDC50B, CDC6, CDC7, CDCA3, CDCA4, CDCA8, CDH11, CDH3, CDK1, CDK2, CDK4, CDK7, CDKN1A, CDKN2A, CDKN2B, CDKN3, CDR2L, CDT1, CEACAM1, CEBPB, CEL, CELSR1, CELSR3, CENPE, CENPF, CENPN, CEP250, CEP55, CEP72, CES2, CES3, CFB, CFD, CFH, CFI, CGREF1, CHAC1, CHAF1B, CHD7, CHEK1, CHGA, CHGB, CHI3L1, CHORDC1, CHPF, CHRDL1, CILP, CITED2, CKAP2, CKB, CKMT2, CKS1B, CKS2, CLBA1, CLCN2, CLCN4, CLCN5, CLDN1, CLDN5, CLDN7, CLIC3, CLIC5, CLIP3, CLMN, CLPB, CLSPN, CLU, CMKLR1, CNN1, CNN2, CNNM2, CNNM4, COL10A1, COL11A1, COL14A1, COL17A1, COL1A1, COL1A2, COL3A1, COL4A1, COL5A1, COL5A2, COL5A3, COL7A1, COL8A1, COL9A3, COLEC12, COMP, CORO2A, COXFA4L2, CPA3, CPAP, CPM, CPNE1, CPNE7, CPQ, CPT1A, CPT2, CPTP, CRABP2, CRAT, CROT, CRYAB, CSE1L, CSF1R, CSF2RB, CSPG4, CSPP1, CSRP1, CST1, CTSE, CTSF, CTSS, CXCL1, CXCL11, CXCL12, CXCL13, CXCL2, CXCL3, CXCL5, CXCL8, CYBRD1, CYP27A1, CYP2W1, CYP39A1, CYP4F12, DAAM2, DACH1, DARS1, DBF4, DBF4B, DBNDD1, DCAF13, DCN, DDIT4, DDR2, DDX10, DDX11, DDX21, DDX27, DDX31, DDX60, DENND1C, DENND2A, DEPDC1, DES, DHCR7, DHDDS, DHRS11, DHRS9, DHX34, DIAPH3, DIO2, DIXDC1, DLGAP5, DMD, DMPK, DNA2, DNAJC2, DOCK10, DOCK2, DOLPP1, DONSON, DPEP1, DPT, DPY19L1, DPYD, DSC2, DSC3, DSCC1, DSG3, DSN1, DTL, DTNB, DUS4L, DUSP10, DUSP14, DUSP2, DUSP4, E2F1, E2F3, E2F5, E2F6, ECE1, ECE2, ECH1, ECI2, ECT2, EDAR, EDIL3, EDNRA, EDNRB, EEF1E1, EFEMP1, EFNA3, EGLN3, EHD2, EHHADH, EIF2S2, EIF2S3, EIF3B, EIF3E, EIF4EBP1, EIF5A2, ELOVL5, EML1, EMP1, ENC1, ENDOD1, ENGASE, ENOPH1, ENPEP, ENPP1, ENPP2, ENTPD5, ENTR1, EPAS1, EPB41L3, EPB41L4A, EPB41L4B, EPHB3, EPHB4, EPHX2, ERO1A, ESM1, ESPL1, ETFDH, ETHE1, ETNK1, ETV4, ETV5, EVI2A, EVI2B, EVPL, EXO1, EXOSC2, EXOSC5, EXOSC8, EZH2, F12, F13A1, F2R, F2RL1, F5, FABP4, FADS2, FAM162A, FAM169A, FANCA, FANCI, FAP, FAS, FASN, FBLN1, FBLN2, FBLN5, FBXO2, FBXO41, FBXO5, FCGBP, FCGRT, FCHO1, FERMT1, FERMT2, FGFR1, FGFR2, FGGY, FGL2, FHL1, FIRRM, FKBP10, FLI1, FLNA, FLNB, FLNC, FLVCR2, FMO5, FNBP1, FOLR2, FOSB, FOSL1, FOXA2, FOXF1, FOXJ1, FOXM1, FOXN3, FOXRED2, FSCN1, FSTL3, FTSJ1, FUCA1, FUT1, FUT8, FXYD3, FXYD5, FXYD6, FZD3, GAB1, GALNT12, GALNT6, GAS7, GCNT3, GDF15, GDPD3, GDPD5, GGCT, GGH, GIMAP4, GIMAP6, GINS1, GINS2, GINS3, GINS4, GIPC1, GJB3, GLS2, GLTP, GMPS, GNA11, GNA15, GNAI1, GNB1L, GNG4, GNL3L, GOLGA8A, GOLM1, GPD1L, GPR143, GPRIN2, GPSM2, GPT, GPX3, GRAMD1C, GRAMD2B, GRAMD4, GRB7, GREM2, GRIN2D, GRINA, GRM8, GSN, GTF2F2, GTF2IRD1, GTF3A, GTPBP4, GTSE1, GYPC, GZMA, GZMB, H1-2, H2AC25, HACD3, HADH, HAUS5, HAUS6, HBB, HCLS1, HEATR1, HECTD3, HELLS, HGD, HIGD1A, HILPDA, HJURP, HK2, HLX, HMGA1, HMGA2, HMGCS2, HMMR, HMOX1, HOMER1, HPGD, HSD11B2, HSD17B11, HSF4, HSP90AB1, HSPA2, HSPA4L, HSPB6, HSPB7, HSPB8, HSPD1, HSPE1, HSPH1, HUNK, IARS1, IER3, IFI44, IFI6, IFITM1, IFITM2, IFITM3, IGF2, IGF2BP3, IGFBP3, IGFBP6, IGSF3, IKZF1, IL10RA, IL10RB, IL16, IL1B, IL1R2, IL1RAP, IL1RN, IL20RA, IL33, IL6R, IMPDH1, INHBA, INHBB, INPP5D, INPP5J, INSIG1, INTS13, IPO4, IPO5, IQGAP2, ITGA2, ITGA7, ITGAL, ITGAX, ITGB3, ITGB7, ITGB8, ITGBL1, ITIH5, ITM2A, ITM2C, ITPKA, ITPR1, JAG2, JAM3, JCAD, JCHAIN, JPH2, KANK2, KAT2A, KAT2B, KBTBD11, KCNK5, KCNMA1, KCNMB1, KCNN4, KCNS3, KCTD12, KCTD9, KDELR3, KHDC4, KIAA0513, KIF11, KIF13B, KIF14, KIF15, KIF18A, KIF18B, KIF1C, KIF20A, KIF20B, KIF21B, KIF23, KIF24, KIF26B, KIF2C, KIF4A, KIFC1, KIFC3, KIT, KLF4, KLF9, KLHL29, KLK1, KLK10, KLK11, KNL1, KNTC1, KPNA2, KRT15, KRT5, KRT6A, KRT6B, KRT7, L1CAM, LACTB2, LAPTM4B, LARGE1, LCN2, LEF1, LGALS2, LGALS3, LGALS4, LGALS9, LGR4, LGR5, LIF, LIMA1, LIMS2, LIPG, LITAF, LMCD1, LMOD1, LOX, LOXL2, LPAR1, LPCAT1, LPCAT3, LPCAT4, LPP, LRP10, LRP8, LRRC1, LRRC15, LRRC8E, LSP1, LTB, LTB4R, LTBP4, LTK, LXN, LY6E, LYZ, MAB21L2, MACF1, MACIR, MAD2L1, MAF, MAGOHB, MALL, MAN1A1, MAOA, MAOB, MAP1A, MAP1B, MAPK3, MARCHF8, MARCKS, MAST2, MCM10, MCM2, MCM3, MCM4, MCM6, MCM7, MDFI, ME1, MEF2C, MEGF6, MEIS1, MELK, MELTF, MEST, MET, METTL1, MEX3D, MFAP2, MFAP4, MFAP5, MFSD12, MGAT4A, MGAT5, MGLL, MGP, MINDY1, MKI67, MLXIPL, MMP1, MMP11, MMP12, MMP14, MMP28, MMP3, MMP7, MMP9, MOB3B, MOCS1, MORC4, MPDZ, MPI, MPPE1, MRPL17, MS4A4A, MS4A6A, MSLN, MSX1, MT1E, MT1F, MT1G, MT1M, MT1X, MT2A, MTAP, MTARC2, MTERF3, MTHFD2, MTM1, MVP, MXD1, MXI1, MXRA5, MYBL2, MYC, MYH11, MYL6, MYL9, MYLK, MYO15B, MYO1D, MYO7A, MZB1, NAA15, NAA16, NAAA, NAALADL1, NAP1L1, NAT1, NAT10, NBEAL2, NBPF1, NCAPD3, NCAPG, NCAPG2, NCAPH, NCKAP1L, NCS1, NDN, NDRG1, NDRG2, NEBL, NEDD4L, NEK2, NEMP1, NEO1, NFASC, NFE2L3, NHERF1, NIBAN1, NIT2, NKRF, NLE1, NMB, NMD3, NME1, NOC3L, NOLC1, NONO, NOP16, NOP2, NOTCH3, NPM1, NPM3, NPTX2, NR3C1, NR3C2, NR5A2, NT5DC2, NTAQ1, NTN1, NUFIP1, NUP107, NUP155, NUP210, NUP58, NUSAP1, NXPH4, NXT1, OAS2, OASL, OBI1, OCEL1, ODC1, OGT, OLA1, OLFML2A, OLFML2B, OLFML3, ONECUT2, OPN3, ORC1, ORC6, OSBPL1A, OSBPL3, OTUB2, P2RX4, P2RY2, P3H1, P3H2, P4HA1, PABPC1, PACC1, PACSIN2, PADI2, PAFAH1B3, PAFAH2, PAICS, PAK6, PALB2, PALLD, PALM, PAPSS2, PAQR4, PAQR5, PARM1, PARVB, PASK, PBK, PBLD, PBX1, PBXIP1, PC, PCDH17, PCDH7, PCDHGC3, PCID2, PCK2, PCLAF, PCMTD2, PCNA, PCNX2, PCSK1, PCSK5, PCSK6, PCSK7, PDE3A, PDE4D, PDE5A, PDE8A, PDE9A, PDK2, PDK4, PDLIM2, PDLIM3, PDLIM7, PDP1, PDPN, PDZRN3, PELI2, PER1, PER3, PERP, PEX11A, PEX26, PFDN4, PGCKA1, PGF, PGGHG, PGM1, PGM5, PHGDH, PHKA1, PHLDA1, PHLDA2, PHLPP2, PHYH, PID1, PIGR, PIGZ, PILRB, PIMREG, PINK1, PIP5K1B, PITPNM3, PITX1, PJA2, PKIG, PKMYT1, PKP1, PLA2G2A, PLAC8, PLAGL2, PLAU, PLCB4, PLCD1, PLCE1, PLCG1, PLCG2, PLCL2, PLD1, PLEKHB1, PLEKHG6, PLEKHO1, PLK1, PLK4, PLN, PLPP1, PLPP3, PLS1, PLS3, PLSCR4, PLXNA1, PLXNA2, PLXNA3, PMAIP1, PMEPA1, PMP22, PNO1, PODXL, PODXL2, POLA1, POLB, POLD2, POLD4, POLE2, POLQ, POLR1B, POLR1C, POLR1D, POLR2D, POP1, POSTN, POU2AF1, PPA1, PPARD, PPARGC1A, PPAT, PPM1H, PPP1R12B, PPP1R16B, PPP2R3A, PPRC1, PRC1, PRDX4, PRDX6, PRELP, PRIM1, PRKACB, PRKAR2B, PRKCB, PRKDC, PRKG1, PRMT3, PROCR, PROSER1, PROX1, PRR11, PRR5L, PRR7, PRRX1, PRSS1, PRSS22, PRSS8, PRUNE2, PSAT1, PSD, PSMA7, PSMG1, PSPH, PSRC1, PTGDS, PTGER4, PTGIS, PTGS1, PTGS2, PTK2B, PTK7, PTP4A3, PTPN13, PTPN21, PTPRCAP, PTPRF, PTPRH, PTPRO, PTPRU, PTTG1, PUM3, PUS1, PUS7, PUS7L, PXMP2, PYCR1, PYCR3, QPCT, QTGAL, RAB15, RAB27A, RAB36, RACGAP1, RAD51AP1, RAD54B, RAD54L, RAE1, RAI2, RAN, RANBP1, RAP1A, RAPGEFL1, RARRES2, RASL12, RASSF2, RAVER2, RBL1, RBM28, RBM39, RBM47, RBP1, RBP4, RCAN1, RCAN2, RCBTB1, RCL1, RCN1, RECQL4, REEP1, REG1A, RETREG1, RETSAT, RFC3, RFC4, RFWD3, RGL1, RGS16, RGS2, RHBDF2, RIMS3, RIOK3, RIPK2, RNASE1, RNASEH2A, RNASEL, RNF125, RNF24, RNF43, ROR2, RPGRIP1L, RPP40, RPS10, RPS6KA5, RPS6KA6, RPS7, RRM2, RRP1, RRP12, RRP9, RRS1, RSAD2, RTL10, RUBCNL, RUVBL1, RXRA, S100A11, S100A2, SACK1E, SAMD9, SASH3, SCAMP2, SCARA3, SCD, SCIN, SCML1, SCNN1B, SEC14L2, SECTM1, SELENBP1, SELENOP, SEMA3B, SEMA3G, SEMA4G, SEMA6A, SEMA6D, SEPTIN6, SERINC2, SERPINB5, SERPINE1, SERPINE2, SERPINH1, SETD6, SEZ6L2, SFRP1, SFRP4, SFXN3, SGCE, SGK1, SGK2, SH3BP1, SH3TC2, SHB, SHCBP1, SHMT2, SIDT2, SIGLEC1, SIGMAR1, SIM2, SINHCAF, SIRT6, SKA1, SKAP1, SKP2, SLAMF7, SLC11A1, SLC11A2, SLC12A2, SLC12A8, SLC13A3, SLC14A1, SLC16A4, SLC17A9, SLC19A2, SLC1A1, SLC20A1, SLC22A3, SLC22A5, SLC25A20, SLC25A23, SLC25A32, SLC25A42, SLC26A2, SLC27A5, SLC28A3, SLC2A1, SLC2A3, SLC35D1, SLC36A1, SLC39A6, SLC43A1, SLC44A4, SLC46A3, SLC4A4, SLC4A5, SLC5A6, SLC66A2, SLC6A14, SLC6A20, SLC6A6, SLC6A8, SLC6A9, SLC7A1, SLC7A11, SLC7A5, SLC7A6, SLC8A1, SLC9A1, SLC9A2, SLC9A3, SLCO2A1, SLCO4A1, SLIT3, SMOX, SMPD1, SMPD3, SMPDL3A, SMS, SMTN, SMYD3, SNRPD1, SNRPE, SNTB1, SNX10, SOCS1, SOCS2, SORBS1, SORBS2, SORD, SOX12, SOX4, SOX9, SPAG5, SPARC, SPARCL1, SPART, SPC25, SPDEF, SPECC1L, SPEG, SPHK1, SPIB, SPICE1, SPON1, SPP1, SPRY4, SPTBN2, SPTBN5, SQLE, SQOR, SRI, SRM, SRPK1, SRPX, SRPX2, SS18L1, SSB, SSPN, SSTR1, ST3GAL4, STAB1, STAP2, STC1, STC2, STIL, STIM1, STK3, STMN3, STRA6, STX16, STX1A, STXBP1, SUCLG2, SULF1, SULT1A1, SULT1C2, SULT2B1, SUV39H2, SVEP1, SVIL, SYNE1, SYNM, SYNPO, SYTL2, TACSTD2, TAF1D, TAGLN, TARBP1, TBC1D16, TBC1D30, TBC1D9, TBCA, TCF21, TCF7, TCN1, TCN2, TCOF1, TDP2, TEAD4, TEDC2, TEF, TENT5C, TESC, TESK2, TEX10, TEX30, TFAP4, TFCP2L1, TFDP1, TFF1, TFPI2, TG, TGDS, TGFB1I1, TGFBI, TGIF1, TGIF2, TGS1, THBS2, THBS4, THRB, THUMPD2, THY1, TIMELESS, TIMM8A, TIMP1, TJP3, TLCD3A, TLR3, TM4SF1, TMEM132A, TMEM140, TMEM158, TMEM47, TMEM59, TMEM63A, TMEM97, TMPRSS2, TMPRSS3, TMT1A, TNFRSF10B, TNFRSF11B, TNFRSF12A, TNFSF10, TNFSF15, TNFSF9, TNS1, TNS2, TNS4, TNXB, TOM1L2, TOMM34, TONSL, TOP2A, TOX, TP53I3, TPD52L1, TPM1, TPM2, TPSAB1, TPSB2, TPX2, TRAF5, TRAIP, TRANK1, TRAP1, TRIB3, TRIM29, TRIM36, TRIP13, TRMT1, TRMT11, TROAP, TRPM2, TRPM4, TRPM6, TSC22D3, TSEN2, TSPAN1, TSPAN2, TSPAN5, TSPAN7, TSPOAP1, TST, TTC22, TTC28, TTC38, TTC9, TTI1, TTK, TTLL4, TTPAL, TUBB3, TUBB6, TUSC3, TXLNG, TXNIP, TYRO3, UBE2C, UBE2S, UBTD1, UCHL1, UCHL3, UGDH, UGGT2, UGP2, URB1, URB2, USPL1, UTP14A, UTP20, UTP25, VAMP2, VCAN, VDR, VEGFA, VILL, VIPR1, VNN1, VPS35L, VSIG4, VSNL1, VWA5A, WAS, WDHD1, WDR12, WDR3, WDR4, WDR43, WDR62, WDR74, WDR77, WFDC1, WFDC2, WNT11, WNT2, WNT5A, XDH, XPNPEP3, XPO4, XPOT, YTHDF1, ZBTB7B, ZBTB7C, ZEB2, ZER1, ZFTA, ZNF117, ZNF239, ZNF337, ZNF473, ZNF692, ZNF74, ZSCAN18, ZZEF1

Column: mmc9.xlsx-LIHC-Gene_symbol
Caption: Bonferroni-corrected p < 0.05, |log2(fold change)| > 1, and log2(count per million) > 3) (**Table S8**)  Table S8. Differentially Expressed Genes across Eight TCGA Cancer Types, Related to Figure 7
Genes (952): A2M, AACS, ABAT, ABCA3, ABCA7, ABCA8, ABCC1, ABCC10, ABCC4, ABCC5, ABCC9, ABLIM3, ACAA1, ACAA2, ACACB, ACADS, ACADSB, ACAT1, ACE, ACLY, ACOX2, ACSL1, ACSL4, ACSL6, ACSM1, ACSM3, ACTN2, ADAM15, ADAM9, ADAMTS1, ADAMTS13, ADAMTS9, ADAMTSL2, ADCY6, ADGRG1, ADGRG6, ADGRL1, ADH1B, ADI1, ADK, ADM, ADM2, AFAP1, AGAP1, AGL, AGMAT, AGPAT2, AGR2, AGRN, AGTR1, AHNAK2, AKR1B10, AKR1C3, AKR7A3, ALAS1, ALB, ALDH1B1, ALDH2, ALDH3A1, ALDH4A1, ALDH6A1, ALDOB, ALPK3, ALPL, ALS2CL, AMBP, AMN, ANG, ANKRD27, AOX1, AP1M2, APOA1, APOC1, APOC3, APOH, AQP3, ARHGEF11, ARHGEF2, ARHGEF26, ARHGEF3, ASAP1, ASAP2, ASF1B, ASGR1, ASNS, ASPH, ASPM, ASRGL1, ASS1, ATAD2, ATF3, ATF5, AURKA, AURKB, AVPI1, AVPR1A, AXL, AZGP1, B3GNT3, BACE2, BAIAP2L2, BBOX1, BCHE, BCKDHB, BCL9, BDH2, BGN, BHLHE40, BICDL1, BIRC5, BLVRA, BMP4, C1QA, C1QB, C1QL1, C1QTNF1, C1QTNF3, C1R, C1RL, C1S, C1orf35, C5AR1, C6, C7, C8orf33, CA12, CA2, CAD, CAP2, CAPG, CAT, CAVIN3, CBFA2T2, CBR4, CBS, CBX8, CCDC93, CCHCR1, CCL2, CCL20, CCN1, CCNA2, CCNB1, CCNF, CD14, CD163, CD24, CD248, CD34, CD4, CD81, CDA, CDC20, CDC37L1, CDC6, CDH13, CDH6, CDK1, CDKN2A, CDKN2C, CDKN3, CDT1, CEBPD, CELSR1, CENPF, CEP250, CEP85, CES3, CETP, CFI, CFP, CGREF1, CHAF1A, CHD3, CHI3L1, CHKA, CHML, CIDEB, CILK1, CISH, CKAP2, CKB, CKS2, CLDN15, CLDN4, CLGN, CLIP2, CLK2, CLTCL1, CNGA1, COG2, COL15A1, COL1A1, COL1A2, COL3A1, COL4A1, COL4A2, COL5A1, COL5A2, COL5A3, COL6A3, COL7A1, COLEC11, COMT, COXFA4L2, CP, CPD, CPE, CPEB3, CPLX2, CPT2, CRYAB, CSPG4, CST1, CSTF2, CTNND2, CTSK, CUEDC1, CUL7, CXCL12, CXCL14, CXCL2, CYP1B1, CYP27A1, CYP2E1, CYP39A1, CYP4F12, DAPK2, DARS2, DBH, DBN1, DBNDD1, DCK, DCN, DCXR, DDX11, DDX39A, DENND4B, DHODH, DHRS1, DHRS2, DHX34, DIPK2B, DKK1, DKK3, DLG5, DLK1, DNAJC12, DNALI1, DNASE1L3, DNMT1, DNMT3A, DONSON, DPT, DSN1, DSTYK, DTL, DTNA, DUOX2, DUSP1, DUSP10, DUSP5, DUSP6, DVL2, E2F1, ECEL1, ECHDC2, ECHS1, ECM1, ECT2, EDNRB, EEF1A2, EFEMP1, EFHD1, EFNA4, EGLN3, EGR1, EHF, EHHADH, EHMT2, ENAH, ENGASE, ENO3, ENTREP3, EPB41L1, EPB41L4B, EPCAM, EPHA2, EPHB2, EPHX2, EPPK1, ERLIN1, ESM1, ESPL1, ESR1, ETFDH, ETS2, ETV4, EZH2, F12, F13A1, FABP4, FAH, FAHD2A, FAM13A, FAM149A, FAM169A, FANCA, FANCG, FANCI, FASN, FAT1, FBLN1, FBP1, FBXL18, FCGBP, FCGR2B, FCGRT, FCN3, FEN1, FGA, FGB, FGG, FGL2, FHL2, FIRRM, FKBP10, FLNC, FNDC4, FOLH1, FOS, FOSB, FOXM1, FOXO1, FRAS1, FRZB, FTCD, FXN, FXYD1, FXYD3, FZD6, G0S2, G6PD, GADD45B, GADD45G, GALNT10, GAMT, GATD3, GBP2, GCDH, GCH1, GCHFR, GGT5, GHR, GINS1, GIPC2, GJA1, GJA5, GLS, GLS2, GLUD1, GLUL, GMNN, GNAO1, GNAZ, GNE, GNG4, GOLGA8A, GOLM1, GOLPH3L, GOT1, GPAA1, GPC3, GPD1, GPHN, GPT, GRAMD1C, GREB1, GRHPR, GRK3, GSTA4, GSTM1, GSTZ1, GTF2IRD1, GTPBP2, H2AX, H2AZ1, HAAO, HBB, HDAC11, HDAC4, HEATR1, HERC5, HEYL, HHAT, HK2, HMGA1, HMGB2, HMGCL, HMGCS2, HMMR, HMOX1, HOMER3, HP, HPS5, HSD17B6, HSF4, HSPB1, HSPB8, HSPG2, ID1, ID2, IDUA, IER2, IFI6, IFITM1, IGF1, IGF2, IGF2BP2, IGFBP2, IGFBP3, IGFBP4, IGSF3, IL1RAP, IL1RN, IL33, INCENP, IQCE, IRAK1, IRF8, ISG15, ITGA2, ITGA3, ITGA6, ITGAV, ITGB4, ITIH4, ITIH5, ITPKA, ITPR3, IVD, JAG2, JCAD, JCHAIN, JRK, JUN, JUNB, JUND, KAT2A, KATNIP, KCNQ1, KCTD17, KDELR3, KDM5B, KHDC4, KHK, KIF20A, KIF21B, KIF2C, KIF4A, KIFC1, KLC2, KLF10, KLF13, KLF6, KLHL29, KMO, KNTC1, KPNA2, LAMA3, LAMA4, LAMA5, LAMB3, LAMC1, LAPTM4B, LCAT, LCN2, LDLR, LIFR, LIG1, LIMK1, LIPC, LLGL1, LMNB1, LMNB2, LMOD1, LOX, LOXL2, LPCAT1, LRRC1, LRRC14, LTBP2, LY6E, LYVE1, LYZ, MACROD1, MAFF, MAFG, MAN1C1, MAP1B, MAP2, MAP2K1, MAPK11, MAPK12, MAPK13, MAPK8IP2, MAPK8IP3, MARCO, MASP1, MAST2, MAT1A, MBNL2, MCAM, MCC, MCL1, MCM2, MCM3, MCM4, MCM5, MCM6, MCM7, MDK, ME1, MELTF, MFAP3L, MFAP4, MFGE8, MFSD6, MGAT5, MGMT, MGP, MKI67, MLYCD, MMP11, MMP14, MMP7, MMP9, MMUT, MOB3B, MPZ, MRAS, MRC1, MS4A6A, MSC, MSH2, MSRA, MST1, MT1E, MT1F, MT1G, MT1H, MT1M, MT1X, MT2A, MTHFD1, MTMR11, MTR, MUC5B, MXD3, MYBL2, MYC, MYO15B, MYO19, MYO5C, MYOF, N4BP2L1, NAA40, NAAA, NAMPT, NCAPD2, NCAPG, NCAPG2, NDRG1, NDRG2, NEB, NECAB3, NECTIN1, NEDD4L, NES, NEU1, NFIL3, NGFR, NNMT, NOTCH3, NPTX2, NQO1, NR2C2, NR3C2, NR4A1, NR4A2, NRCAM, NRSN2, NSD2, NSUN6, NT5DC2, NTS, NUAK1, NUDT1, NUSAP1, NVL, OAS2, OASL, OBSCN, OCRL, OGDHL, OLFML2A, OLFML2B, OLFML3, ORM1, OSBPL3, P3H4, P4HA2, PAFAH1B3, PAIP2B, PAQR4, PAQR5, PBLD, PCGF2, PCK2, PCNA, PCSK1, PDE2A, PDGFA, PDGFB, PDGFD, PDGFRA, PDGFRB, PDLIM7, PDZK1IP1, PEA15, PEG10, PEG3, PEMT, PFKFB2, PFKP, PGAM2, PGGHG, PGM1, PHGDH, PHLDA1, PHLDA3, PIAS3, PIEZO2, PIK3C2B, PIK3R2, PIM1, PLA2G4C, PLA2G6, PLAAT3, PLAU, PLCB1, PLCG1, PLCH2, PLEK2, PLIN1, PLIN2, PLK1, PLK3, PLP2, PLPP2, PLPP3, PLPPR1, PLPPR2, PLSCR4, PLVAP, PLXNA1, PLXNA3, PLXNC1, PMEL, PMEPA1, PNMA1, PNRC1, PODXL, PODXL2, POGZ, POLA1, POLA2, POLD1, PON3, POSTN, PPP1R1A, PRC1, PRIM2, PRKAA2, PRKDC, PRMT3, PROC, PROS1, PRPF3, PRR11, PRR5, PRSS1, PSAT1, PSPH, PTGDS, PTK7, PTMS, PTP4A3, PTPN14, PTPRG, PXDC1, PXMP2, PYCR1, PYGB, QDPR, RAB11FIP4, RAB20, RAB3D, RACGAP1, RAMP3, RAP2A, RARRES1, RASAL2, RBP4, RCAN1, RCL1, RECQL4, REG1A, RETREG1, RFC3, RFC4, RFX5, RGN, RGS5, RHBDF2, RHOB, RHOBTB1, RIDA, RIPK4, RNASE4, RNASEH2A, RND1, RND3, RNF125, RNF43, ROBO1, RRM2, RTL10, RTN2, RUSC1, S100A1, S100A14, SARDH, SATB2, SBF1, SCAMP3, SCAMP5, SCARA3, SCGN, SCP2, SCRIB, SCRN1, SDC4, SEMA3B, SEMA3F, SEMA3G, SEMA6C, SEMA7A, SEPTIN8, SERPINA1, SERPINA3, SERPINB8, SERPINB9, SERPINE1, SERPINE2, SERPINF2, SERPING1, SERPINH1, SEZ6L2, SF3B4, SFI1, SFN, SFRP5, SHC3, SHMT1, SIGIRR, SIGLEC1, SIPA1L3, SKAP1, SLC13A3, SLC16A3, SLC1A1, SLC1A7, SLC22A17, SLC22A3, SLC26A2, SLC26A6, SLC27A2, SLC27A5, SLC2A1, SLC34A2, SLC35D1, SLC36A1, SLC38A1, SLC38A2, SLC38A4, SLC38A6, SLC39A14, SLC39A4, SLC46A3, SLC50A1, SLC6A6, SLC6A8, SLC7A1, SLC7A2, SLC7A6, SLC7A8, SLC9D1, SLCO2A1, SMARCD3, SMC2, SMC4, SMG5, SMYD2, SMYD3, SNAI2, SNCG, SOCS2, SOCS3, SOCS7, SORL1, SORT1, SOX12, SOX4, SOX9, SPAG5, SPARC, SPARCL1, SPART, SPATS2, SPHK1, SPINK1, SPINT1, SPP1, SPRY2, SPTBN2, SQLE, SRC, SRD5A1, ST3GAL6, STAB1, STARD5, STC1, STC2, STEAP3, STEAP4, STK39, STMN1, SUCLG2, SUGP2, SULF1, SULT1A1, SULT1A2, SULT1C2, SUSD4, SYNM, TACC3, TARBP1, TBC1D16, TBCE, TCF3, TCIM, TDO2, TDRKH, TENT5A, TESC, TF, TFRC, THBS1, THBS2, THBS4, THY1, TK1, TKFC, TKT, TLR4, TMC5, TMEM106C, TMEM120B, TMEM132A, TMEM164, TMEM184B, TMEM45A, TMEM53, TMPRSS2, TONSL, TOP2A, TOPBP1, TP53I3, TPM2, TPX2, TRIB1, TRIB2, TRIM16, TRIM66, TRIO, TROAP, TRPM8, TRPV4, TSC1, TSPAN15, TSPAN5, TSPAN8, TTC13, TTC39A, TTC9, TTLL4, TTR, TUBB4A, TUBG1, TXNRD1, TYMS, TYRO3, UAP1L1, UBAP2L, UBE2C, UBE2S, UCHL1, UNC119B, UNC5B, UNKL, UPK3A, USH1C, USP21, VCAN, VKORC1, VLDLR, VNN1, VNN2, VPS45, VSIG10, VSIG4, VWF, WNT5A, XRCC3, YEATS2, ZBTB40, ZC3H3, ZFP36, ZGPAT, ZNF142, ZNF219, ZNF467, ZNF512B, ZNF532, ZNF623, ZNF646, ZNF692, ZNF696, ZNF83, ZNF862, ZWINT
